Paper: PMC12506537
Source: Rummagene, which extracts columns of genes from supplementary tables. Genes are given as human symbols even where the study used another organism, and not in the table's order.

Column: BLOODA_ADV-2025-016726-mmc1.pdf-5-Unnamed_0
Genes (33): ASXL1, BCOR, BCORL1, CALR, CBL, CBLB, CSF3R, DNMT3A, ETV6, EZH2, GATA2, IDH1, IDH2, IKZF1, JAK2, KDM6A, KIT, KRAS, NPM1, NRAS, PHF6, PTPN11, RAD21, RUNX1, SF3B1, SMC3, SRSF2, STAG2, TET2, TP53, U2AF1, WT1, ZRSR2

Column: BLOODA_ADV-2025-016726-mmc1.pdf-6-Unnamed_0
Genes (32): ASXL1, BCOR, CALR, CBL, CBLB, CSF3R, DNMT3A, ETV6, EZH2, GATA2, IDH1, IDH2, IKZF1, JAK2, KDM6A, KIT, KRAS, NPM1, NRAS, PHF6, PTPN11, RAD21, RUNX1, SF3B1, SMC3, SRSF2, STAG2, TET2, TP53, U2AF1, WT1, ZRSR2
